Gene lists read by software from the paper's tables and supplementary files (Rummagene). Names were converted to human gene symbols, whatever the organism studied; row order is not kept.

Genes (48): ASIC3, AGAP3, WDR86, EN2, GALNT11, CDK5, SMARCD3, GALNTL5, RNF32, XRCC2, PRKAG2, GIMAP6, CHPF2, GIMAP1, CRYGN, ASB10, NUB1, CNPY1, UBE3C, LMBR1, FASTK, GIMAP1-GIMAP5, MNX1, ATG9B, GIMAP4, GIMAP2, GIMAP5, INSIG1, VIPR2, NOS3, KCNH2, RHEB, NOM1, DNAJB6, ABCB8, ESYT2, ABCF2, TMUB1, DYNC2I1, TMEM176A, GBX1, RBM33, TMEM176B, SLC4A2, PAXIP1, NCAPG2, HTR5A, ACTR3B
Column: NIHMS517488-supplement-5.xlsx-amp_genes_annotated_LUAD_txt-7q36_3
Caption: to 95 in endometrial cancer; 42% were amplification peaks and 58% were deletion peaks; **Supplementary Table 3**

Genes (18): CD93, GZF1, CST4, CSTL1, GGTLC1, FOXA2, CST1, SSTR4, CST8, NAPB, CST2, CST11, THBD, CST5, NXT1, CST9L, CST3, CST9
Column: NIHMS517488-supplement-5.xlsx-amp_genes_annotated_LUAD_txt-20p11_21
Caption: to 95 in endometrial cancer; 42% were amplification peaks and 58% were deletion peaks; **Supplementary Table 3**

Genes (17): MAP6D1, HTR3C, AP2M1, LAMP3, ABCC5, HTR3D, KLHL24, HTR3E, ATP11B, MCCC1, YEATS2, EIF2B5, DVL3, PARL, B3GNT5, MCF2L2, KLHL6
Column: NIHMS517488-supplement-5.xlsx-amp_genes_annotated_LUSC_txt-3q27_1
Caption: to 95 in endometrial cancer; 42% were amplification peaks and 58% were deletion peaks; **Supplementary Table 3**

Genes (67): CDC42SE1, RIIAD1, ARNT, VPS72, RPRD2, SV2A, CELF3, APH1A, TIPE2, PI4KB, MINDY1, SELENBP1, ZNF687, LINGO4, FLG2, OAZ3, CTSK, S100A11, TCHHL1, ANP32E, ANXA9, HORMAD1, LYSMD1, GOLPH3L, C2CD4D, TCHH, THEM5, TNFAIP8L2-SCNM1, PRUNE1, CGN, PLEKHO1, CTSS, HRNR, ADAMTSL4, THEM4, TUFT1, TARS2, SEMA6C, GABPB2, RFX5, PRPF3, ECM1, BNIPL, CA14, RORC, ENSA, VPS45, FLG, CERS2, TMOD4, C1orf54, RPTN, MTMR11, PIP5K1A, OTUD7B, CIART, MRPL9, MLLT11, SF3B4, C1orf56, SCNM1, S100A10, MRPS21, POGZ, PSMB4, SNX27, PSMD4
Column: NIHMS517488-supplement-5.xlsx-amp_genes_annotated_LUSC_txt-1q21_2
Caption: to 95 in endometrial cancer; 42% were amplification peaks and 58% were deletion peaks; **Supplementary Table 3**

Genes (6): CHMP5, AQP3, NFX1, BAG1, NOL6, AQP7
Column: NIHMS517488-supplement-5.xlsx-amp_genes_annotated_LUSC_txt-9p13_3
Caption: to 95 in endometrial cancer; 42% were amplification peaks and 58% were deletion peaks; **Supplementary Table 3**

Genes (163): ACTRT3, RTP2, RNF168, TP63, EIF4A2, LAMP3, TMEM212, ZDHHC19, BDH1, KNG1, PYDC2, KCNMB2, WDR49, ACTL6A, CLDN11, OPA1, CCDC50, FAM131A, MAP6D1, ADIPOQ, MUC20, DVL3, FETUB, SLC51A, ABCC5, ECT2, DNAJB11, CLDN16, TNK2, UTS2B, FAM43A, TM4SF19, C3orf70, ETV5, SENP2, APOD, CCDC39, FNDC3B, CAMK2N2, CEP19, RTP4, HTR3E, GP5, TMEM44, HES1, POLR2H, VPS8, PIGZ, DGKG, TMEM41A, MB21D2, DNAJC19, GOLIM4, EHHADH, GMNC, ATP13A5, OSTN, RTP1, PPP1R2, FGF12, HTR3C, TPRG1, PAK2, ZMAT3, FYTTD1, KCNMB3, ZBBX, FBXO45, WDR53, ECE2, PDCD10, PLD1, MCF2L2, EIF2B5, CRYGS, LSG1, UBXN7, MAP3K13, NRROS, MAGEF1, LRRIQ4, B3GNT5, ATP13A4, RPL22L1, TTC14, DRC9, THPO, PARL, PSMD2, AP2M1, MYNN, GHSR, HRG, MASP1, TBCCD1, ACAP2, ATP11B, CPN2, EPHB3, CLCN2, MRPL47, RPL35A, RPL39L, SENP5, NCEH1, LRCH3, YEATS2, GNB4, LMLN, SST, SMCO1, LRRC34, GPR160, NDUFB5, KLHL6, TRA2B, TFRC, SAMD7, LRRC31, DYNLT2B, XXYLT1, MCCC1, SERPINI2, LRRC15, ABCF3, USP13, MFN1, HTR3D, LIPH, VWA5B2, ATP13A3, IL1RAP, BCL6, TMEM207, SEC62, PCYT1A, RUBCN, EIF4G1, ALG3, PEX5L, MUC4, SKIL, MELTF, PHC3, KLHL24, PIGX, SLC2A2, P3H2, RFC4, IGF2BP2, DLG1, SLC7A14, PLAAT1, CLDN1, TNIK, SPATA16, SERPINI1, ST6GAL1, NCBP2, AHSG, CHRD, LPP, TNFSF10
Column: NIHMS517488-supplement-5.xlsx-amp_genes_annotated_LUSC_txt-3q29
Caption: to 95 in endometrial cancer; 42% were amplification peaks and 58% were deletion peaks; **Supplementary Table 3**

Genes (21): CALCR, COL1A2, GNG11, CYP51A1, CDK14, FZD1, KRIT1, MTERF1, SAMD9L, SAMD9, GATAD1, TFPI2, VPS50, ANKIB1, FAM133B, HEPACAM2, PEX1, RBM48, LRRD1, BET1, GNGT1
Column: NIHMS517488-supplement-5.xlsx-amp_genes_annotated_LUSC_txt-7q21_2
Caption: to 95 in endometrial cancer; 42% were amplification peaks and 58% were deletion peaks; **Supplementary Table 3**

Genes (19): OR4F6, PGPEP1L, LYSMD4, TM2D3, LINS1, TARS3, OR4F15, PCSK6, SELENOS, LRRK1, ALDH1A3, LRRC28, ADAMTS17, CERS3, ASB7, CHSY1, SNRPA1, SYNM, TTC23
Column: NIHMS517488-supplement-5.xlsx-amp_genes_annotated_LUSC_txt-15q26_3; NIHMS517488-supplement-5.xlsx-amp_genes_annotated_OV_txt-15q26_3
Caption: to 95 in endometrial cancer; 42% were amplification peaks and 58% were deletion peaks; **Supplementary Table 3**

Genes (18): GALK1, SAP30BP, UNC13D, WBP2, ITGB4, TRIM65, TSEN54, UNK, H3-3B, TRIM47, ERLN, CASKIN2, MYO15B, SMIM5, TMEM94, RECQL5, MRPL38, LLGL2
Column: NIHMS517488-supplement-5.xlsx-amp_genes_annotated_LUSC_txt-17q25_1
Caption: to 95 in endometrial cancer; 42% were amplification peaks and 58% were deletion peaks; **Supplementary Table 3**

Genes (21): LGALS4, RASGRP4, PSMD8, CATSPERG, LGALS7B, YIF1B, PPP1R14A, GGN, SPINT2, WDR87, CAPN12, MAP4K1, C19orf33, KCNK6, SIPA1L3, ACTN4, EIF3K, LGALS7, TSLIG3C, SPRED3, RYR1
Column: NIHMS517488-supplement-5.xlsx-amp_genes_annotated_LUSC_txt-19q13_2
Caption: to 95 in endometrial cancer; 42% were amplification peaks and 58% were deletion peaks; **Supplementary Table 3**

Genes (38): F8, OPN1MW, FUNDC2, G6PD, CTAG1B, TEX28, SLC10A3, MPP1, FLNA, GAB3, DNASE1L1, UBL4A, FAM50A, OPN1MW2, CLIC2, LAGE3, PLXNA3, H2AB1, VBP1, IKBKG, MTCP1, OPN1LW, F8A2, FAM3A, F8A1, BRCC3, H2AB2, RPL10, TKTL1, GDI1, EMD, SMIM9, DKC1, CMC4, ATP6AP1, TMLHE, CTAG2, RAB39B
Column: NIHMS517488-supplement-5.xlsx-amp_genes_annotated_LUSC_txt-Xq28
Caption: to 95 in endometrial cancer; 42% were amplification peaks and 58% were deletion peaks; **Supplementary Table 3**

Genes (8): CACNA1C, FBXL14, LRTM2, CACNA2D4, WNT5B, ADIPOR2, ERC1, DCP1B
Column: NIHMS517488-supplement-5.xlsx-amp_genes_annotated_LUSC_txt-12p13_33
Caption: to 95 in endometrial cancer; 42% were amplification peaks and 58% were deletion peaks; **Supplementary Table 3**

Genes (10): ID1, HM13, TTLL9, MCTS2, REM1, TPX2, DUSP15, COX4I2, MYLK2, FOXS1
Column: NIHMS517488-supplement-5.xlsx-amp_genes_annotated_LUSC_txt-20q11_21
Caption: to 95 in endometrial cancer; 42% were amplification peaks and 58% were deletion peaks; **Supplementary Table 3**

Genes (56): UNC13B, CCL21, FAM221B, CCIN, GALT, ENHO, CNTFR, STOML2, KIF24, UBAP1, FAM219A, NUDT2, RECK, RPP25L, RGP1, GBA2, NPR2, MYORG, DCTN3, SPMIP6, SIGMAR1, CREB3, TPM2, DNAI1, CCDC107, CCL27, MSMP, CD72, ARID3C, PIGO, VCP, TESK1, RUSC2, SPATA31G1, OR13J1, OR2S2, HRCT1, SIT1, CA9, SPAG8, CCL19, MELK, TMEM8B, IL11RA, RNF38, HINT2, FANCG, DNAJB5, CIMIP2B, TLN1, SPATA31F1, ATOSB, ARHGEF39, GNE, GLIPR2, CLTA
Column: NIHMS517488-supplement-5.xlsx-amp_genes_annotated_LUSC_txt-9p13_3_1
Caption: to 95 in endometrial cancer; 42% were amplification peaks and 58% were deletion peaks; **Supplementary Table 3**

Genes (8): F7, PCID2, PROZ, F10, GRTP1, CUL4A, LAMP1, MCF2L
Column: NIHMS517488-supplement-5.xlsx-amp_genes_annotated_LUSC_txt-13q34
Caption: to 95 in endometrial cancer; 42% were amplification peaks and 58% were deletion peaks; **Supplementary Table 3**

Genes (9): THOC1, CETN1, COLEC12, ADCYAP1, USP14, CLUL1, YES1, ENOSF1, TYMS
Column: NIHMS517488-supplement-5.xlsx-amp_genes_annotated_LUSC_txt-18p11_32
Caption: to 95 in endometrial cancer; 42% were amplification peaks and 58% were deletion peaks; **Supplementary Table 3**

Genes (14): BMP8B, OXCT2, MFSD2A, HEYL, MACF1, RLF, TRIT1, HPCAL4, PPT1, PABPC4, NT5C1A, CAP1, BMP8A, PPIE
Column: NIHMS517488-supplement-5.xlsx-amp_genes_annotated_LUSC_txt-1p34_3
Caption: to 95 in endometrial cancer; 42% were amplification peaks and 58% were deletion peaks; **Supplementary Table 3**

Genes (9): KCTD21, ALG8, USP35, KCTD14, GAB2, NDUFC2, NDUFC2-KCTD14, THRSP, INTS4
Column: NIHMS517488-supplement-5.xlsx-amp_genes_annotated_OV_txt-11q14_1
Caption: to 95 in endometrial cancer; 42% were amplification peaks and 58% were deletion peaks; **Supplementary Table 3**

Genes (15): HCFC1, OPN1LW, RENBP, TKTL1, EMD, OPN1MW, TMEM187, IRAK1, TEX28, NAA10, ARHGAP4, FLNA, MECP2, AVPR2, OPN1MW2
Column: NIHMS517488-supplement-5.xlsx-amp_genes_annotated_OV_txt-Xq28
Caption: to 95 in endometrial cancer; 42% were amplification peaks and 58% were deletion peaks; **Supplementary Table 3**

Genes (44): FOXP3, PLP2, GAGE10, CCDC120, GAGE2A, GAGE12F, GAGE12C, PPP1R3F, GAGE2B, GAGE12H, PCSK1N, GAGE6, GRIPAP1, CCDC22, CACNA1F, GAGE2D, WDR45, KCND1, GAGE12D, TIMM17B, GAGE8, SLC35A2, PRICKLE3, GPKOW, GAGE2E, GAGE5, MAGIX, GAGE4, PIM2, GAGE12J, GAGE12G, PRAF2, GAGE2C, SYP, PQBP1, OTUD5, GAGE7, GAGE12B, ERAS, GAGE1, TFE3, PAGE1, GAGE13, GAGE12I
Column: NIHMS517488-supplement-5.xlsx-amp_genes_annotated_OV_txt-Xp11_23
Caption: to 95 in endometrial cancer; 42% were amplification peaks and 58% were deletion peaks; **Supplementary Table 3**

Genes (27): STMN3, LKAAEAR1, LIME1, SLC2A4RG, TPD52L2, ABHD16B, RGS19, TCEA2, SOX18, PRPF6, MYT1, PCMTD2, C20orf204, SAMD10, FNDC11, NPBWR2, HELZ2, UCKL1, SRMS, TNFRSF6B, GMEB2, RTEL1, OPRL1, ZBTB46, ZNF512B, ARFRP1, DNAJC5
Column: NIHMS517488-supplement-5.xlsx-amp_genes_annotated_OV_txt-20q13_33; NIHMS517488-supplement-5.xlsx-amp_genes_annotated_UCEC_txt-20q13_33
Caption: to 95 in endometrial cancer; 42% were amplification peaks and 58% were deletion peaks; **Supplementary Table 3**

Genes (17): NKD2, SDHA, TPPP, EXOC3, CEP72, SLC9A3, LRRC14B, SLC6A19, CCDC127, CLPTM1L, ZDHHC11, SLC6A18, PLEKHG4B, TRIP13, AHRR, SLC12A7, PDCD6
Column: NIHMS517488-supplement-5.xlsx-amp_genes_annotated_OV_txt-5p15_33; NIHMS517488-supplement-5.xlsx-amp_genes_annotated_UCEC_txt-5p15_33
Caption: to 95 in endometrial cancer; 42% were amplification peaks and 58% were deletion peaks; **Supplementary Table 3**

Genes (12): RNASE2, NDRG2, SLC39A2, ZNF219, TPPP2, RNASE13, RNASE8, TMEM253, ARHGEF40, RNASE7, METTL17, RNASE3
Column: NIHMS517488-supplement-5.xlsx-amp_genes_annotated_OV_txt-14q11_2
Caption: to 95 in endometrial cancer; 42% were amplification peaks and 58% were deletion peaks; **Supplementary Table 3**

Genes (33): FBXO17, IFNL3, RPS16, SAMD4B, LGALS16, CLC, SELENOV, ACP7, LGALS14, EID2B, DLL3, ZFP36, GMFG, SYCN, LEUTX, IFNL2, FBXO27, RINL, LRFN1, TIMM50, PAF1, ECH1, NFKBIB, SARS2, PAK4, HNRNPL, IFNL1, NCCRP1, LGALS13, PLEKHG2, SUPT5H, MRPS12, EID2
Column: NIHMS517488-supplement-5.xlsx-amp_genes_annotated_OV_txt-19q13_2
Caption: to 95 in endometrial cancer; 42% were amplification peaks and 58% were deletion peaks; **Supplementary Table 3**

Genes (18): CDCA4, GPR132, PLD4, BRF1, MTA1, CLBA1, PACS2, CEP170B, BTBD6, AHNAK2, CRIP2, CRIP1, ZBTB42, NUDT14, TEX22, TMEM121, JAG2, TEDC1
Column: NIHMS517488-supplement-5.xlsx-amp_genes_annotated_OV_txt-14q32_33
Caption: to 95 in endometrial cancer; 42% were amplification peaks and 58% were deletion peaks; **Supplementary Table 3**

Genes (5): RPL41, ERBB3, PA2G4, ZC3H10, ESYT1
Column: NIHMS517488-supplement-5.xlsx-amp_genes_annotated_OV_txt-12q13_2
Caption: to 95 in endometrial cancer; 42% were amplification peaks and 58% were deletion peaks; **Supplementary Table 3**

Genes (7): B4GALNT3, IQSEC3, NINJ2, CCDC77, WNK1, SLC6A12, SLC6A13
Column: NIHMS517488-supplement-5.xlsx-amp_genes_annotated_pancan12_tx-12p13_33
Caption: to 95 in endometrial cancer; 42% were amplification peaks and 58% were deletion peaks; **Supplementary Table 3**

Genes (11): SUPT5H, LRFN1, GMFG, SAMD4B, ZFP36, RPS16, IFNL1, PAF1, PLEKHG2, IFNL2, IFNL3
Column: NIHMS517488-supplement-5.xlsx-amp_genes_annotated_pancan12_tx-19q13_2
Caption: to 95 in endometrial cancer; 42% were amplification peaks and 58% were deletion peaks; **Supplementary Table 3**

Genes (8): ARHGAP30, KLHDC9, TSTD1, F11R, USF1, DEDD, NIT1, PFDN2
Column: NIHMS517488-supplement-5.xlsx-amp_genes_annotated_pancan12_tx-1q23_3
Caption: to 95 in endometrial cancer; 42% were amplification peaks and 58% were deletion peaks; **Supplementary Table 3**

Genes (5): BCAT1, ETFRF1, DNAI7, LMNTD1, IRAG2
Column: NIHMS517488-supplement-5.xlsx-amp_genes_annotated_pancan12_tx-12p12_1
Caption: to 95 in endometrial cancer; 42% were amplification peaks and 58% were deletion peaks; **Supplementary Table 3**

Genes (9): RALGAPA1, INSM2, BRMS1L, PPP2R3C, PSMA6, MBIP, PRORP, SLC25A21, NFKBIA
Column: NIHMS517488-supplement-5.xlsx-amp_genes_annotated_pancan12_tx-14q13_2
Caption: to 95 in endometrial cancer; 42% were amplification peaks and 58% were deletion peaks; **Supplementary Table 3**

Genes (36): LIG4, PCID2, PROZ, GRTP1, TEX29, ATP4B, DCUN1D2, NAXD, TUBGCP3, TFDP1, TMEM255B, ATP11A, F10, GAS6, RASA3, COL4A2, TNFSF13B, ABHD13, RAB20, CUL4A, COL4A1, LAMP1, UPF3A, SLC9D1, SPACA7, CHAMP1, ADPRHL1, SOX1, MCF2L, ARHGEF7, CDC16, CARS2, GRK1, F7, MYO16, ANKRD10
Column: NIHMS517488-supplement-5.xlsx-amp_genes_annotated_pancan12_tx-13q34
Caption: to 95 in endometrial cancer; 42% were amplification peaks and 58% were deletion peaks; **Supplementary Table 3**

Genes (20): FGFR4, DOK3, B4GALT7, F12, PRR7, MXD3, FAM193B, LMAN2, PRELID1, SLC34A1, PFN3, DBN1, ZNF346, GRK6, PDLIM7, RGS14, DDX41, UIMC1, RAB24, TMED9
Column: NIHMS517488-supplement-5.xlsx-amp_genes_annotated_pancan12_tx-5q35_3
Caption: to 95 in endometrial cancer; 42% were amplification peaks and 58% were deletion peaks; **Supplementary Table 3**

Genes (5): ZBTB42, INF2, CEP170B, SIVA1, ADSS1
Column: NIHMS517488-supplement-5.xlsx-amp_genes_annotated_pancan12_tx-14q32_33
Caption: to 95 in endometrial cancer; 42% were amplification peaks and 58% were deletion peaks; **Supplementary Table 3**

Genes (64): LRRC73, UBR2, GUCA1A, SLC35B2, MED20, TJAP1, ABCC10, TBCC, NFKBIE, TMEM63B, MRPL2, TTBK1, MRPS18A, PRICKLE4, GNMT, DNPH1, YIPF3, DRC5, USP49, SLC29A1, BICRAL, MRPS10, PGC, PEX6, MDFI, RSPH9, MRPL14, HSP90AB1, RRP36, C6orf132, FRS3, TRERF1, CRIP3, CCND3, PTK7, POLH, SLC22A7, CUL7, TMEM151B, PRPH2, TFEB, CAPN11, PTCRA, SRF, CNPY3, ZNF318, KLHDC3, DLK2, XPO5, CUL9, FOXP4, GTPBP2, KLC4, PPP2R5D, TAF8, POLR1C, VEGFA, GUCA1B, BYSL, TOMM6, PEX39, MEA1, MAD2L1BP, RPL7L1
Column: NIHMS517488-supplement-5.xlsx-amp_genes_annotated_pancan12_tx-6p21_1
Caption: to 95 in endometrial cancer; 42% were amplification peaks and 58% were deletion peaks; **Supplementary Table 3**

Genes (120): SYT5, ZNF256, ZNF8, PTPRH, PPP6R1, ZNF324, GALP, A1BG, SBK2, ZBTB45, ZNF667, ZSCAN1, PPP1R12C, ZNF17, BRSK1, ZNF497, ZNF837, RPL28, ZNF587B, TMEM150B, DNAAF3, ZNF772, RFPL4A, ZNF606, ZNF154, ZNF549, RDH13, USP29, ZNF581, ZSCAN5B, TNNI3, ZNF628, ZNF776, ZNF470, ZNF814, GP6, MZF1, ZIK1, ZNF543, ZNF586, CCDC106, NLRP5, SBK3, ZNF135, ZIM2, NLRP11, NLRP9, ZNF805, ZNF671, ZNF134, ZSCAN18, C19orf18, ZNF580, VN1R1, IL11, ZNF552, ZNF530, ZNF773, ZNF446, ZNF417, NAT14, ZNF587, NLRP13, ZNF787, ZNF551, PEG3, COX6B2, HSPBP1, SLC27A5, EPN1, ZNF418, ZSCAN22, ZFP28, ZNF583, EPS8L1, ZNF419, ZNF471, SSC5D, TMEM86B, ZNF550, ZNF865, GARIN5B, ZNF544, ZNF582, ZNF584, AURKC, ZNF749, DUXA, ZNF264, ZNF274, ZNF416, NLRP4, ZNF211, ZNF784, ZNF324B, ZNF460, ZNF835, ZNF71, UBE2S, ZSCAN5A, ZNF547, RPS5, ZNF579, ZNF304, ZSCAN4, UBE2M, ZNF548, CHMP2A, TMEM190, FIZ1, TNNT1, SHISA7, ZNF524, ZNF329, U2AF2, ZIM3, NLRP8, ZNF444, ISOC2, TMEM238
Column: NIHMS517488-supplement-5.xlsx-amp_genes_annotated_pancan12_tx-19q13_42
Caption: to 95 in endometrial cancer; 42% were amplification peaks and 58% were deletion peaks; **Supplementary Table 3**

Genes (16): CCT4, SANBR, COMMD1, FAM161A, DEMA1, BCL11A, PUS10, EHBP1, USP34, XPO1, B3GNT2, PAPOLG, OTX1, TMEM17, WDPCP, PEX13
Column: NIHMS517488-supplement-5.xlsx-amp_genes_annotated_pancan12_tx-2p15
Caption: to 95 in endometrial cancer; 42% were amplification peaks and 58% were deletion peaks; **Supplementary Table 3**

Genes (50): SLC1A3, IL7R, FBXO4, NIPBL, OXCT1, RANBP3L, LMBRD2, PAIP1, NNT, C5orf34, EGFLAM, RICTOR, CCDC152, PLCXD3, NADK2, WDR70, SELENOP, PTGER4, PRKAA1, UGT3A1, FGF10, CAPSL, MROH2B, SPEF2, HMGCS1, ANXA2R, CARD6, EMB, DAB2, UGT3A2, PARP8, FYB1, NIM1K, CCL28, OSMR, TMEM267, ZBTB35, RPL37, C9, TTC33, GDNF, LIFR, C6, RIMOC1, C7, NUP155, MRPS30, HCN1, GHR, CPLANE1
Column: NIHMS517488-supplement-5.xlsx-amp_genes_annotated_pancan12_tx-5p13_1
Caption: to 95 in endometrial cancer; 42% were amplification peaks and 58% were deletion peaks; **Supplementary Table 3**

Genes (67): RIMBP3B, YDJC, UBE2L3, SCARF2, CCDC116, ESS2, ZDHHC8, VPREB1, RIMBP3C, HIC2, UFD1, THAP7, TSSK2, TRMT2A, PRAME, SLC7A4, RAB36, GNAZ, TOP3B, AIFM3, RIMBP3, BCR, PI4KA, P2RX6, COMT, ARVCF, TMEM191B, DCAF5, GP1BB, MED15, PPIL2, SDF2L1, PRODH, TANGO2, TBX1, DGCR6L, RSPH14, GNB1L, ZNF280A, MRPL40, ZNF280B, CLTCL1, KLHL22, PPM1F, YPEL1, CLDN5, DGCR2, TXNRD2, HIRA, RTL10, DGCR6, IGLL5, SERPIND1, CDC45, RTN4R, C22orf39, TMEM191C, SLC25A1, GGTLC2, GSC2, ZNF74, DGCR8, USP18, RANBP1, LZTR1, TUBA8, SNAP29
Column: NIHMS517488-supplement-5.xlsx-amp_genes_annotated_pancan12_tx-22q11_21
Caption: to 95 in endometrial cancer; 42% were amplification peaks and 58% were deletion peaks; **Supplementary Table 3**

Genes (33): TPD52L3, CD274, KANK1, RANBP6, FOXD4, RLN1, GLIS3, DMRT3, KCNV2, CDC37L1, SPATA6L, PLGRKT, PUM3, ERMP1, MLANA, RLN2, DOCK8, RFX3, DMRT2, PDCD1LG2, DMRT1, WASHC1, PLPP6, INSL6, AK3, SLC1A1, RIC1, ZNG1A, VLDLR, RCL1, IL33, INSL4, GLDC
Column: NIHMS517488-supplement-5.xlsx-amp_genes_annotated_pancan12_tx-9p24_2; NIHMS517488-supplement-5.xlsx-del_genes_annotated_OV_txt-9p24_3
Caption: to 95 in endometrial cancer; 42% were amplification peaks and 58% were deletion peaks; **Supplementary Table 3**

Genes (10): RIT1, RXFP4, SYT11, UBQLN4, LMNA, ARHGEF2, SSR2, KHDC4, LAMTOR2, MEX3A
Column: NIHMS517488-supplement-5.xlsx-amp_genes_annotated_UCEC_txt-1q22
Caption: to 95 in endometrial cancer; 42% were amplification peaks and 58% were deletion peaks; **Supplementary Table 3**

Genes (5): LETM1, FAM53A, SLBP, TMEM129, TACC3
Column: NIHMS517488-supplement-5.xlsx-amp_genes_annotated_UCEC_txt-4p16_3
Caption: to 95 in endometrial cancer; 42% were amplification peaks and 58% were deletion peaks; **Supplementary Table 3**

Genes (6): CARNS1, POLD4, CLCF1, RAD9A, PPP1CA, TBC1D10C
Column: NIHMS517488-supplement-5.xlsx-amp_genes_annotated_UCEC_txt-11q13_2
Caption: to 95 in endometrial cancer; 42% were amplification peaks and 58% were deletion peaks; **Supplementary Table 3**

Genes (10): HCFC1, PDZD4, L1CAM, NAA10, TMEM187, IRAK1, ARHGAP4, RENBP, AVPR2, MECP2
Column: NIHMS517488-supplement-5.xlsx-amp_genes_annotated_UCEC_txt-Xq28
Caption: to 95 in endometrial cancer; 42% were amplification peaks and 58% were deletion peaks; **Supplementary Table 3**

Genes (165): DNAH14, ERO1B, TSNAX, MTR, OR2T8, ARF1, ABCB10, H3-3A, SPMIP3, RHOU, OR11L1, MAP10, OR2T6, ZNF670, ARV1, OR6F1, GREM2, C1orf198, FMN2, CEP170, OR2M7, TRIM58, WNT9A, AHCTF1, TARBP1, CDC42BPA, ZP4, PARP1, GPR137B, ZNF695, OR1C1, LYST, IBA57, TAF5L, PRSS38, CCSAP, OR2T10, EPHX1, RGS7, SIPA1L2, OR2G6, JMJD4, TMEM63A, RAB4A, GCSAML, LEFTY2, GJC2, OR2T27, OR2T34, ZNF692, TRIM67, CAPN9, EDARADD, OR2L2, OR2T35, URB2, HEATR1, KCNK1, EXOC8, DRC8, SPRTN, OR2W3, ZNF678, TRIM17, OR2G2, OR2T12, MRPL55, RBM34, SDCCAG8, KMO, MAP1LC3C, SDE2, ZNF669, TOMM20, LIN9, H2AC25, OR14C36, FH, ENAH, EXO1, GALNT2, NUP133, C1orf35, OR13G1, OR2M3, SNAP47, PGBD2, CATSPERE, KIF26B, NTPCR, OR2L3, OR2T4, GUK1, ZNF496, TFB2M, FAM89A, OR2M5, OR2B11, HNRNPU, PCNX2, LEFTY1, OR2T29, GGPS1, OPN3, OR2T1, EGLN1, DESI2, OR2T11, COA6, SLC35F3, OR2AK2, COX20, PSEN2, RNF187, ADSS2, OR2T5, ZNF124, PYCR2, NLRP3, GNPAT, VN1R5, ACTN2, OBSCN, OR14A16, ACTA1, H2BC26, ZNF672, SCCPDH, OR2T3, CHML, COQ8A, OR2G3, OR2L8, TBCE, LGALS8, OR2L13, STUM, B3GALNT2, PLD5, OR2M4, TTC13, MIXL1, NID1, CHRM3, PGBD5, SH3BP5L, OR2T2, H3-4, WDR64, OR2C3, DISC1, OR2T33, WNT3A, FSAF1, ZBTB18, GNG4, TRIM11, OR14I1, ACBD3, OR2M2, ITPKB, CNST, AGT, SRP9, COG2
Column: NIHMS517488-supplement-5.xlsx-amp_genes_annotated_UCEC_txt-1q44
Caption: to 95 in endometrial cancer; 42% were amplification peaks and 58% were deletion peaks; **Supplementary Table 3**

Genes (16): COPS6, ZSCAN21, ZNF3, PVRIG, ZKSCAN1, LAMTOR4, AZGP1, GAL3ST4, STAG3, TRAPPC14, CNPY4, AP4M1, MCM7, GPC2, TAF6, MBLAC1
Column: NIHMS517488-supplement-5.xlsx-amp_genes_annotated_UCEC_txt-7q22_1
Caption: to 95 in endometrial cancer; 42% were amplification peaks and 58% were deletion peaks; **Supplementary Table 3**

Genes (5): COL4A1, COL4A2, CARS2, RAB20, NAXD
Column: NIHMS517488-supplement-5.xlsx-amp_genes_annotated_UCEC_txt-13q34
Caption: to 95 in endometrial cancer; 42% were amplification peaks and 58% were deletion peaks; **Supplementary Table 3**

Genes (20): SNRPA1, CERS3, LRRK1, SYNM, CHSY1, OR4F6, LINS1, TARS3, ALDH1A3, TTC23, LRRC28, LYSMD4, ADAMTS17, ARRDC4, PGPEP1L, ASB7, PCSK6, SELENOS, TM2D3, OR4F15
Column: NIHMS517488-supplement-5.xlsx-amp_genes_annotated_UCEC_txt-15q26_3
Caption: to 95 in endometrial cancer; 42% were amplification peaks and 58% were deletion peaks; **Supplementary Table 3**

Genes (28): INPP5J, SEC14L2, PLA2G3, TBC1D10A, SF3A1, MTFP1, OSBP2, SEC14L4, PES1, MTMR3, SMTN, SELENOM, LIMK2, LIF, CASTOR1, TCN2, DUSP18, MORC2, SEC14L6, CCDC157, SEC14L3, RNF215, SLC35E4, GAL3ST1, TUG1, HORMAD2, OSM, RNF185
Column: NIHMS517488-supplement-5.xlsx-amp_genes_annotated_UCEC_txt-22q12_2
Caption: to 95 in endometrial cancer; 42% were amplification peaks and 58% were deletion peaks; **Supplementary Table 3**

Paper: PMC3966983 (part 4 of 12)
